Paper: PMC5503616
Gene lists read by software from the paper's tables and supplementary files (Rummagene). Names were converted to human gene symbols, whatever the organism studied; row order is not kept.

Column: oncotarget-08-39323.nxml--Functional_Gene_Grouping
Caption: the relative expression of genes involved in cell cycle progression and cell survival (Table **1**)  Forced/depleted expression of TFF3 alters the gene expression in Hep3B cellsCCND11.101.352.491.471.413.010.340.970.731.290.540.891.141.010.99APAF10.530.226.562.750.920.441.060.953.821.05TWIST10.626.06CTNNA1CTNNB1VIMCDH1CDH2ZEB1ZEB2NCAM1OCLNFOXC2SALL4CSF1NOTCH1IGF1KLF4SOX2ALDH1WNT5AWNT5BNANOGBMI1POU5F1CD24CD44CD133
Genes (32): ATM, BAD, BAK1, BAX, BCL2, BCL2L1, BCLAF1, BRCA1, CASP7, CCNE1, CDC25A, CDK2, CDK4, CDKN1A, CDKN1B, CDKN2A, CFLAR, CHEK2, E2F1, FN1, GZMA, HTATIP2, MDM2, RB1, S100A4, SNAI1, SNAI2, TERT, TNFRSF10B, TNFRSF1A, TNFRSF25, TP53

Column: oncotarget-08-39323.nxml--Gene
Genes (28): ALDH1A1, APAF1, BMI1, CCND1, CD24, CD44, CDH1, CDH2, CSF1, CTNNA1, CTNNB1, FOXC2, IGF1, KLF4, NANOG, NCAM1, NOTCH1, OCLN, POU5F1, PROM1, SALL4, SOX2, TWIST1, VIM, WNT5A, WNT5B, ZEB1, ZEB2
